Paper: PMC11058262 (part 2 of 3)
Gene lists read by software from the paper's tables and supplementary files (Rummagene). Names were converted to human gene symbols, whatever the organism studied; row order is not kept.

Column: HSR2-7-e2079-s004.xlsx-Venn-Only_T2D
Genes (1663): MXRA7 ZNHIT3 CYP4F2 ORC3 NOX5 DGUOK TMEM267 SNRPE A4GALT ASAP3 KHDC4 MAT2B THBS2 DLK1 KCTD3 ETNK1 GALC CLTCL1 KRT5 WNT11 PTCD3 RCN2 NUP37 ZFC3H1 LMNA TVP23B CST8 MAMLD1 CD3D PRSS22 LMAN1L CD8A CPNE7 DHX35 LTA CDC50A GPM6A TSLIG3A PRDX4 DHRS7 MPIG6B IFITM1 EPHB4 BAG2 CEMP1 AKAP11 YRDC KPNA2 MFAP1 XAB2 EIF1B ALOX15B SMG8 PLEKHA6 BTG3 EPS15 PTPRT DERA HMGN2 PCCB EOLA2 SRRM2 NRBF2 GPRIN2 MRPL22 ACAD10 SCML1 BMP5 VPS4B MANF FEM1B TMEM140 REEP5 MRPL15 PHTF2 COG2 NHLH1 MKKS TRIM15 GPR153 TSNAXIP1 ZBTB1 ATP6V1A LPXN ITGB7 SYPL1 RBM3 UBQLN4 MTREX ZNF587B TMEM41B SLPI DENND1B LILRA4 TMEM248 MYH14 TMEM70 TSPY1 SKP1 CNIH1 FTH1 TMOD1 PIP4K2C CYB5R4 SCRIB DIP2A OXSM LILRA3 RBM12 TACR2 CFH TNFRSF14 PRPSAP2 SYT13 MRPL19 PRKAR1A EMC2 SGCE COPS6 SCN4A PSMD1 MAGED1 SNX10 SEMA3F INPP5F PTDSS2 ANP32E PODNL1 TFAP4 ARMCX5 CDK10 OR10H3 ECHDC3 CSGALNACT2 ATP6AP2 CNBP CYTH4 ANKRD49 MEST CCDC15 DTX4 MRPL17 FAM8A1 HMGN4 ASNSD1 TUSC3 CMTM6 ABCC4 SACM1L ADRA2B STMN2 OAZ1 ONECUT2 YBX2 CASZ1 SNX7 RBM17 DAP MAP4K3 CROCC GUCA2B BTNL3 ADH5 CARMIL1 FRS3 CEP15 LY6D BEX4 SAMHD1 NEUROD1 ADSL TCERG1 MYOD1 ZNF706 ENOPH1 MRPL2 STOML2 SNAP25 CTXND1 FIS1 PDE1B UGP2 TNFRSF13B DEF8 ADCYAP1 SPDEF PRUNE2 ENPP4 GUCA2A SORL1 CARD14 KLK13 PSMB1 DDX18 ORC2 MICALL2 CRX MAN1A1 FUT6 G3BP2 INSM1 CHGB DBF4 IFNB1 PAICS PLEKHB1 ATG3 SPCS1 PCK2 CCR3 BLCAP TASOR CNTNAP1 WBP11 NPPA ARL1 GPR63 RBM39 IL18BP HMGB2 TMX4 NTAQ1 NPTN JTB AIDA PCSK2 TDG NT5M C2CD5 GDPD3 HADH ADAM15 APIP TAF1C PPM1A MICB TXNDC15 EPB41L3 CCT6B ALAS1 PAQR3 NDUFA10 KATNB1 APBA2 SCAMP4 PEF1 WFDC1 DKKL1 SOCS5 PPP1CC FZD6 PIGC GABARAPL2 GPX7 PSMD8 PSMD6 CBX1 ILF2 RIN1 EDEM1 SUMO1 CEP63 SEC14L4 RRAGA ASS1 RNF6 CSDC2 PRPH GLO1 ZNF160 ISCA1 COL9A1 TAF7 PDSS1 CYP2A13 ARMC6 ATP6V0B PJA2 PLEKHA4 IL7R CHPT1 THAP12 BBS4 ZNF205 PIBF1 RPS3 PIP5K1C COL7A1 MSL1 RAB22A LIME1 EML3 LMTK1 PPP1R13L C14orf132 ELOC HAUS2 SLC17A6 PPCS SSR4 CCDC9 TOGARAM1 NUP93 ITGA8 KIF2A GNB1 TNFSF14 CEND1 EXO1 MRPL35 KCTD17 CD38 GSAP CETN3 VDAC2 AIFM1 NDUFB6 UFD1 UBE2K SEMA4C SNRNP70 RCOR1 MPC2 NDUFAF4 TIGAR PPA1 FXYD7 POGK S1PR2 RNF111 FUBP3 PPP2CB OR10H1 HSF4 TASP1 NHP2 CPE GOLPH3 SDHB CPN2 IMP4 HIGD1A MUC2 DPF2 ZNF302 KIR2DL2 FBXO21 RTN1 COG5 NELFCD ZFAND6 SLC66A1 SMC6 DPM1 ZFAND1 IMP3 TMEM165 GFAP TMEM50B NDUFA1 C22orf31 ARPC5 COX6C CERS2 PCBP1 GRSF1 PTS DSCAM ANAPC13 FUCA1 DYNLT3 NEK7 OSTM1 TMX2 GSTA4 LRRC59 RNF4 BET1 TTC33 PEX11B ADGRD2 DYNC1LI1 GPR52 SNCAIP STRAP TNNT1 EPS8L1 OBI1 SPCS2 ARF4 LAMTOR3 AHCY INA MGAT2 CRKL CDC40 LRFN3 PRNP NAXD SLC35A1 SLC28A3 GIPC1 JOSD1 CHN1 CENPC PCF11 CALCOCO2 GFRA2 ATP2A2 PARP4 MAP3K19 MNT PNMA1 FTL EIF4E CYP4F12 UTP11 YTHDC2 PADI2 ARMCX1 U2SURP COPS4 LSP1 NAP1L3 CLCN1 RAB3IL1 HSPA2 PLEKHF1 SARAF APOBEC2 FASTKD3 RNF11 TCOF1 INF2 DNAJC6 SULT1B1 SECTM1 FOXL1 MMADHC DSE DERL1 ADORA3 VDAC1 SEPHS2 SKAP1 SMAD2 CETN2 MED28 PHB2 XRCC5 EAPP SLC28A1 EEF1E1 ELAVL3 ZNF574 MRPL18 ATN1 RAP1B PDIA6 ZAP70 SCG5 YTHDF3 BTF3 SNF8 TMEM209 SSR2 TEX13B KRT2 ZNF143 PPWD1 ENPP2 GJD2 DDX1 DEK EIF4A3 NMRK1 CUL3 GGNBP2 CHORDC1 ERBIN MPHOSPH6 APOL1 PPP3CA CHST5 WDR37 SMPDL3A ALPK1 CCN5 SDHC ROBO1 MPHOSPH8 CAPZA2 LTK POLE3 BTBD3 FBXO7 IHH CCT7 PTGES3 RARS1 CYCS UBE2D3 TRAPPC3 CGRRF1 CAPRIN1 NDUFAB1 GOLGA7 PPIP5K2 MUSK CTF1 SIRT2 GLI1 RPS7 GMPR2 GAD2 ZCCHC10 NKX2-5 SAR1B BCL2L13 OR2C1 SEC13 CNN1 GHITM RPL7 CDKN1B TRIM62 PTBP2 FZD9 TRMT5 CACNG1 HMX1 PNPLA2 GAL3ST4 PIGT DNMT1 RAP1GDS1 CER1 PMF1 CDC123 C11orf58 APMAP CHUK PFN2 KLHDC2 HLA-DMB STAG1 ABCD1 MLF2 PNRC2 UCHL1 POP7 LZTFL1 PRCP PSMB4 FUZ AVPR1B ITGB1BP1 PLPP1 PSMG2 MRPL9 C2 ACP3 RCBTB2 CYC1 CIAO2B RNF113A KLHDC4 CD248 DENND5A RAP2C RNF7 PDCD10 CLCA1 NBEA ASCL3 GTF2B ASPH IQSEC2 CANX EXD3 SYN3 P2RY4 TM4SF5 PSAP MTMR6 LYL1 RRP15 MTUS2 RFC5 VWA1 ATP6V1B2 RGS4 PRSS53 STUM AKR1B1 TNS3 CUL4A EVPL MIS12 MFNG TNNI2 ARPC1A ANP32A ANKMY2 LYPD3 TRIP10 CXCL13 RBM23 HNRNPDL PCDHGA10 WDR47 SS18L1 MARK1 IMPA1 RAB11A GLT8D1 GPX3 UBE3C HOXB1 MRTFB CDKN2AIP PLCB3 ADSS2 RBMS3 PITPNA HAPLN2 CYP11B2 MUC5AC KPTN POLR3K ETV4 GPI NUDT15 ICAM4 NOL8 SKIC8 ABCB9 REV3L PDGFRL LSM6 MRPL34 NDE1 MDH1 CHMP5 PLAGL1 PKD2 FBXO28 MLLT11 PRKACB ATP6V1G1 ERO1B PPP1R2 SLC25A46 GCG STXBP1 NUP85 SCP2 GYG1 MTMR2 ALDH1A1 CDA PIGG KCTD9 TMED1 PARL SSTR3 GOLGA5 COPS7A KCNS1 HMGCR TOX CFAP20 ASXL2 RPL10A MRFAP1L1 PUS7 ERC1 SOCS2 PNMA2 CARM1 PCDH1 PEX2 TRIM13 KANSL2 AGRN MRPS15 NOD1 NOC4L INSIG1 ITIH2 MEGF6 GAK DNASE1L3 FHL3 RWDD2A TENT4A CCNB1IP1 SERPINI1 GATA1 NFE2L2 CA7 PDE9A CTR9 BEX1 OSBPL8 ZNF146 SASH3 IL3RA SLC4A1 RLIG1 EIF5 PCMT1 ACVR1 BMPR1A PRELID3B SLC26A1 NDEL1 FMO2 RPS6KC1 CNOT8 TBC1D9 DCC SNX24 RCHY1 LAPTM4B MRPL13 ITM2B POLR1B NAP1L2 AGPAT5 TRA2B MAP3K3 PPP1R2C CYB5R1 ZZZ3 POLR2B MAGEA10 MYO1C SNAP91 MYBPH OPLAH ALS2CL C1D TACR3 NUDT7 RSBN1 VPS26A PRPSAP1 GZMH TBL1XR1 SPC24 OAT GTF3C4 MRPS22 SH3TC2 TRIP4 NGB TNFAIP2 FAF1 KLF11 ZMIZ2 C17orf75 ASNS MLH1 NAA35 PSMD7 YWHAH LOC728392 NUP42 NEFM COX11 PIGA STARD13 UNC93B1 H2AZ1 TRIAP1 RBX1 RPS6KA3 ZDHHC6 YIF1A AP2M1 MRPS35 NIF3L1 UFC1 DUOX1 NBPF1 TRMT61B RANBP6 CCNB2 RNF34 DCK GPR162 MAST4 DRG1 SAE1 SNAPC4 TCEAL1 PREB WDR44 CPTP FPGT EGFL7 TMEM14B PSMC6 TRMT11 IARS1 RPIA PIKFYVE MLC1 NUDT9 RAB2A S100A1 KIFBP TTC38 SH3GL2 NOL4 BMP10 CSNK2B VASP CLNS1A PECR SLIRP HIRA SLAMF7 GCA TRAPPC14 MTR RASA1 CAND1 CATSPERH XPO1 PTCRA DNAJA2 HMG20A SEMA4G SOX10 OARD1 TOPBP1 BTBD18 AVP ZBED5 USP1 GJA8 AARS1 MYL1 DDOST EPX FANCC ARID5B ABCD3 ARL8B CD99 RTCA CD1A EHD2 HACD2 NDUFA5 NEK4 VIM ARPIN CLCN3 NUCB2 CDC50B CHPF TMED5 CLIP1 B3GNT4 XPNPEP2 NDUFS1 XBP1 HDDC2 PARP12 TMEM9B PRMT1 MRPL49 MZT2B PCNA TNIP1 AKTIP CNPY4 SLTM SNRPB PYHIN1 CITED2 SCAMP3 SEMA6C TSPAN3 ELAVL1 GLOD4 TMEM63A OASL ACLY SSBP1 GNA15 HOXA3 SIM1 PRLH EID1 SLC13A4 ZNF721 ACTL6A CPLX3 RPS15A FGF17 ZNF444 PLS1 CERK RNF139 CNTN2 CCL25 NFATC4 LRRC20 RWDD1 GTF2H3 MUC3B MTO1 ANAPC2 ZMYND11 RNF103 CTPS1 ACSF2 GMFB WDR12 COPZ1 ATF1 GLUD1 ODF1 DUX1 MAGEH1 GRAMD2B LRCH4 MAFB ASIC4 RPL15 NKAIN1 TSPAN12 BEST2 ADO RDH16 TAOK1 NDOR1 RTCB CD33 TARDBP RRAS2 MIER2 RAI1 NDUFB4 ENTPD2 REXO2 TAF1D PGRMC2 PTEN SCG2 DNAJC9 SC5D COX7A2 LTB SCUBE3 FAT1 MKRN1 KIR2DL5A ZNF226 ETV7 PLA2G2D PRPF39 DUSP14 HAX1 COMMD3 ZSWIM1 MAPK8IP3 ARVCF COPS5 EED PRMT5 PPP1R8 LGI2 CSDE1 DOC2A CUL1 AHSA1 CDK18 MRS2 PZP VAMP7 C1QBP EOLA1 GGTLC2 TMED3 UQCRFS1 DNASE2 TP73 TOX3 ARPC3 CD79B ATRN MYG1 EIF4H AMZ2 SMNDC1 SDF4 PANK3 IFT52 PCBP4 PANK4 TTR NCK1 PNMA3 SNRNP27 HINT1 SDF2L1 TJP3 GCH1 CD2AP MISP SNAPC2 DCTN3 H4C9 SLC10A1 MORF4L1 KCNA1 SH2D4A LILRB1 SUCLA2 DCPH1 BTK PMEPA1 IMMT MAPRE1 PRMT3 HSPB6 SLC35G2 OSGIN1 ACTL8 CD74 COMMD8 RWDD3 CBFB ANXA7 TXNL1 ADK TMPRSS4 GIN1 CYP2A6 KLHL28 FANCF SLC39A7 PLOD1 SSBP3 PDGFA HMGN1 SEMA7A TCEA1 SQOR VRTN PGD HPRT1 UTP6 RNF122 KIR2DL1 DHRS7B SUPT16H TEFM CYP2A7 LHX3 TSC22D4 PNN HMBOX1 ALDH1A2 MTRR DCTD FOXO4 NKX2-2 CPD SLC22A2 SLBP SREK1 UBE2E1 KDM4B CMAS CRNN TSPYL1 DYNC1I1 UBE2E3 ANAPC5 RPA1 BDKRB2 PARK7 IDH3B RPL30 RXYLT1 ACTR6 CRY1 ZNF611 EIF2B2 MXRA8 MUC5B FABP5 STARD5 SNW1 MAP3K11 DPY19L4 C6orf15 MLPH BTAF1 YIPF6 NR0B1 CRYGC CBX8 GALNT8 RUSC2 ZNHIT6 PIK3CA GZMM HTR3B TDP2 PLA2G3 P2RX6 RPS12 EIF3J SAMM50 DNAJC12 PCSK1 CAAP1 EIF3I MINPP1 TYMP POT1 EMC7 MFF ADAP1 NUDT3 APOL3 SESN1 SLC26A2 RAB11FIP2 RPL36AL PNPLA6 CUTC HSPA13 AMPD1 CDK4 CDS2 RHOA KDM5C HNRNPF KIF5A PCNP PSMD11 KRCC1 PSMB5 TPRKB KCNH4 FBXW2 ITGAX MRPL3 INS NEU3 TMEM126B PSORS1C2 ARMC1 PAXIP1 PALB2 ZC3H14 GAPDH HAUS3 CDC73 RADX LYPLA1 TOR1B AP1AR ARMCX2 NARS1 ZDHHC4 OPA1 BST2 CTSO LYSET IL19 DAP3 MKS1 GET1 FGF16 HNF1B RNF14 TM9SF3 SMARCA5 PUM2 PRP4K TULP4 DUSP9 RPL3L KIFC1 PSMC3 GNE RBM7 PSMB3 HS2ST1 ORMDL2 FCGBP CASQ2 MBD3 NAT2 RBBP4 PEMT ADGRB1 HSPG2 PSMB7 C6orf120 PSG6 TMEM212 ZC3H7B CST3 GLRX5 NOC3L SPATA2L ROCK1 RAD54L ICE1 CREB3L2 RPL11 MED17 KIR3DS1 MUC4 BCL2L2 CDC37L1 SIX1 TBC1D12 MAP2K4 MTFR1 CIAPIN1 MKNK2 TCF7 SHQ1 PSMG1 TMED10 ALDH18A1 CHCHD3 PLEKHB2 MRPL52 UPF3A ACAD8 DUSP12 MEAF6 APOBEC3C SERPINB10 HDAC7 OR10C1 EFNA3 INTS8 CSRP3 EFCC1 ADNP SOD3 SCGB2A1 TOB2 DRD2 CLP1 PRODH2 ZNF358 UBA5 C1GALT1C1 IDO1 RBP4 NECTIN2 RHCG SNX4 LENEP PRKAG1 LEPROT HSF2BP TTC27 ERN2 LIPA POP4 PPIB SH2B2 UNC119B RAD21 MAP2K1 CSTF3 INTS12 ERH CATSPERZ FNBP4 METAP2 DENND1C PRR11 INPP1 NDUFA8 APLP2 ATP5PB DNAI1 TRIM37 MFSD11 MMP26 PDS5A ARFGAP1 KCNJ9 TSPAN7 QTRT2 CEP76 RIOX2 LIPT1 TSN ASGR2 GCC2 ST13 BLMH ATP5MC3 SLC15A3 PGLYRP4 CDC7 PRC1 TEX30 GC ATP6V1H GJB4 CNMD FAM13B ACBD4 TMEM208 ARPP19 ANXA13 EIF1AX RHBG UBE2M VPS53 HOPX FOXD2 MDH2 UBE2N MINK1 NTSR2 PRKRA CLPX ANAPC10 SNRNP25 DNAJB9 PARP2 ATR SIM2 GGA1 RHOD SRPRB SGMS1 ATP6V1E1 PSD3 EPHA4 RIMS1 PSMF1 CMKLR1 POLQ PHB1 CUL4B PIGP KHSRP DRD5 HERPUD1 NUP107 NDUFS3 MAST1 ATP5F1A BLTP3B KRT10 PAPSS1 RAPGEF3 SEC11A TLR5 CIRBP GET3 CCDC91 RNF138 MRPS28 EPS8L3 LSM14A HOXC8 MAP1LC3B KSR1 PPP1R7 SLC1A6 DDX46 SCGN KIZ DESI2 NARS2 YWHAQ SCNN1B ZNF207 CD9 TBPL1 SLC25A32 EFR3A SNRPD1 ATRAID HSPD1 SF3A2 TMEM14A QPCT HSPE1 CYP17A1 PTAFR TNS4 PKIG IL36A PFKM SCG3 CIC PLEKHG6 RECQL4 ACAP2 MCFD2 PSMA1 BTNL8 RNF115 ID3 KIF5C KCNAB3 ZNF646 CSNK1A1 ID1 FBXW12 VBP1 PRKD3 DNM1L PLEKHG3 PPP3CB NFIL3 ANKFY1 SH3GLB1 ASCC3 PIK3CD CKLF ATP6AP1 SEPHS1 DNAJB14 PAPSS2 RABAC1 PDHB NPFFR1 SLC25A17 BCAM APLNR SCPEP1 CACFD1 INSIG2 ITGAE GORASP2 GPRASP1 NAA50 SAMD4B TMPRSS3 HNRNPD LRP1 DRICH1 NME1 CDC23 AOPEP PAM COPB1 FZD2 PLEKHF2 SPSB1 IL1RAPL2 UBE2A ABI1 BRD3OS PRDM14 RPS6KA4 DDX51 ID4 CHRNB2 GPSM3 CLIP2 GABRP SLC25A36 NPM1 CAMK2A TP53TG5 EDC4 EIF2B1 TRPM8 DHCR7 SUCO TRAPPC13 TROAP BTN2A1 ALPP CDC42EP2 CASD1 PGF MOAP1 DARS2 TCN2 CRLF3 CDKL2 COL16A1 NECTIN3 SLC25A11 DRP2 DUSP11 PCTP BUB3 LTBP2 KIFAP3 SLC6A20 CD6 FURIN GNAS MTDH RPL6 UBR7 RGS6 CCDC40 PSMD14 SNRPD3 ELP1 CX3CL1 PPM1B TBK1 APOC1 SUZ12 IMPACT YBX1 LILRB3 MTPAP PEG3 BRD7 UBE2Q1 RPA2 UBA3 SNX3 OSBPL11 NACA AK6 MPC1 TPD52 PRSS23 FNBP1L CDX2 CLK1 TTC19 MORF4L2 TRIM44 ASCC1 RAN CLGN KDELR2 GPR157 CDH15 LMO2 TRMT112 SRSF10 C1QTNF1 CCR8 HNRNPK POLR1D CLDN11 DAO PRIM1 ALG5 BTN3A1 ETAA1 PPP2R3C MAGI1 IGF2BP2 SLC25A5 SUPT4H1 PPT1 NSMAF IL13RA2 LAIR2 GPR31 VAMP3 UNC50 GTF2E2 CACNB4 H2AZ2 PGRMC1 ASF1A GTSE1 TRIM25 CRYBB3 APOL2 DDHD2 MTERF3 ABCC10 PEPD CCL5 DR1 SSX2IP ZNF408 SLC9A6 ETFA RPLP0 SRP9 GNAI1 EXOC1 SRP19 KIR2DS3 DIRAS3 PIK3C2A CRLF2 IRF7 FDX1 SLC35B1 MRPS33 TMBIM6 CTSC TMEM59L NME7 DHRS2 GPD1L GPR4 FA2H ATAD2B SETD3 PRRC2A TSPYL5 C8orf33 FBL WASF3 CRNKL1 CDK7 FBXL5 GPATCH2 EIF3D TUBB CD164 ACYP1 CKS1B IBA57 MYH13 GTF3C3 AMBN WFDC2 SERBP1 TOR1AIP1 NMNAT2 YY1AP1 NDFIP1 ZBTB7A GOT2 PSMC2 NR3C1 TXNDC9 LAMTOR5 MAK16 ZWINT ANKRD46 FAIM BBIP1 CAPZA1 ACADM PRKCZ SKIC2 RIOK2 ALDH9A1 HSPA14 CCL7 SPIB UBE2D2 ACTR10

Column: HSR2-7-e2079-s004.xlsx-Venn-Only_CP
Genes (976): NF1 RAB4A TOMM70 GDF15 FBXO25 STAM2 DIMT1 SREK1IP1 CCDC59 ARHGAP18 SLC20A2 CPSF2 NUDT12 SNX9 TRAPPC6B HDAC2 RANBP9 CTH SMC5 FKBP11 NOB1 KLHL15 TAF9B PTER CSNK2A3 MAOA MGA VCX ARHGAP21 OR2A4 GMCL1 TSPAN31 NRAS ZFR PPP2R3A TMEM87B GALNT11 HACD3 HBB LGALS1 DAAM1 COCH APPL1 LONRF3 PPP2R1B EMC4 FAF2 TMEM87A SLC49A4 HIVEP2 MRPL32 MYL9 RRM1 BTF3L4 ZBTB10 RC3H1 SRPRA AAK1 SOS1 VTCN1 CCNC PPP1R10 MMGT1 NEDD1 PLA2G2A ALG8 PIERCE2 THY1 ATP6V0E1 LPAR3 POF1B AQR GPHN SLC41A1 ZHX2 ELOVL7 REG4 SIN3A UBR1 PDZD8 TMED7-TICAM2 SGK3 EXOC8 DHTKD1 RPS6KB1 TXNDC16 VPS35 PTPDC1 SRD5A3 ENPP5 PCYOX1 COMP SDC4 ABHD18 TOX4 KLHDC10 S1PR4 CCKBR API5 DCAF10 GABARAPL1 TPM2 PARM1 SYNJ2BP-COX16 PGGHG JMY COL1A2 PAK3 CSNK2A2 DDX6 TRAPPC11 FBXL4 FRY PLXNA2 MT1M ANXA3 SLC27A2 ARL14 STXBP3 CCSER2 TRAF6 ARL5B TFPI2 NUS1 MBIP ELF1 NR1D2 CTRB2 SLC16A10 MAP3K7 UPK1B GPHRB PGM2L1 RNF144A PLTP ZCRB1 CDK13 RHBDD1 RB1CC1 PLCE1 RIPK2 SPARC POU4F3 BTD ERLEC1 KLK1 LNX2 SPAST ZYG11B ZBTB33 CCNT2 NFIC IMPA2 UGGT1 ZNG1B RORA MED23 PEX1 KARS1 BICC1 NETO2 KDM6A FBXL14 GTF2A1 RBL2 MRPL50 LARP1B TMEM147 TSC22D2 PLA2G12A USP38 CHAMP1 CDV3 PTBP1 C2CD4B CEMIP2 TPSB2 KAT2B TFF1 PRSS8 IQGAP2 SWT1 TMEM97 SLC35D2 C20orf144 RIDA SS18 CELA3A CNOT2 TAX1BP1 EGF ACADL LMBR1 CFAP68 FHIP2A TIFA PDLIM5 ANKH ARFGEF2 GINM1 MYO5B WDR43 FOXP2 MTUS1 IRF6 CUL5 ESRRG SAP130 CASP4 NOP10 AFF4 PPP6C ALMS1 MAPK1 ADNP2 PDE12 CDK14 PIAS1 DUSP23 TLE1 FOXJ3 NT5DC1 TAB3 ATF2 PABPC4 GSTA1 TM4SF1 SYCP2 LTV1 CELA2B BCL6 IL18 CEP57 SLC3A1 EIF3K RPS2 RNF223 OR2A7 OS9 TMEM62 RSBN1L WDR75 TMEM131L SPPL2A RSU1 FBXW11 TFAM NFIB UGT2B7 GP2 CMTM8 FKBP5 SLC39A9 RIMOC1 PLAAT5 ARHGAP12 EML4 PGGT1B FAR1 H1-4 SLC41A2 AGO4 PDK4 SEC24D NOA1 KLB NNT MSH6 SNTB1 ANO5 HCN1 SPEN VEPH1 GRPR DENND4A ACO1 BRCC3 RPS16 CCL19 H2BC12 YIPF4 ACOX1 IGBP1 ZDBF2 CNOT1 ENPP1 LRP6 VWA8 SIK1 LCMT1 UXT ATF7IP2 SLK LTA4H MT2A JAGN1 HELZ MGAT4A NEDD4L UCHL5 CLDN2 MBNL2 EI24 PCBD1 PA2G4 TMEM245 SLC31A1 DSP CLOCK YEATS4 ACTA2 PER3 IGF1R RALGAPB RASSF6 C3orf52 NIBAN1 CHP1 IQCK NOMO3 ZBTB2 USP3 RAB3D ZSWIM6 NOLC1 CLDN1 RGPD1 AP1G1 ITIH1 UFSP1 ZNF277 CTRC IFNAR1 PON3 ACTG1 GPHA2 NAT14 DHX32 CLDN10 TMEM192 SLC39A8 MT1A ARHGAP32 ZCCHC2 PIP5K1B B3GNT9 CNOT4 WLS COQ2 VIRMA CPA2 EEF1AKMT3 MT1H MOCS2 B4GALT5 AS3MT KLF10 PLK2 SIAE COA7 CNKSR2 RGPD3 PRKAA2 TPGS2 ARSL PPAT CNKSR3 RALGAPA1 SLC25A38 USP34 ERN1 NUP98 CPXM1 PNMA6A PGAP1 TPSAB1 CATSPERB ZBTB21 GPHRA NTAN1 RPS15 OCLN SOS2 MT1E SLC16A7 MSMO1 CWC22 COXFA4 MED1 LSM12 TJP1 AHCTF1 PRRC1 ERP44 ACOT13 MRPL58 UBE2D1 NOL10 SLC35F5 S100A12 KMT2C YME1L1 GSTA2 TSPAN6 TRIM24 ARFGEF3 IPMK APOOL CELA3B DEPP1 IRS2 COX6A1 PPP1R15B KIAA1143 ATP8A1 MT1X SPTLC3 GMPS CDH1 PCGF5 ANKRD22 ACADSB MCCC2 PAG1 TIMM9 ASAH1 SEC31A BFAR BCKDHB PNPT1 UST IREB2 OSBPL1A NIPAL2 GLG1 MBNL3 PAK1IP1 ACSM3 AP3M1 USP47 NMD3 MOB4 AMFR RPL18A SMYD2 PSAT1 UBE4B DUSP10 SARAF B3GNT2 FMOD BOD1 AATF USP12 HPS3 RAB27B R3HDM1 TRIM33 STC1 GALNT7 EBPL GALNT1 MUC1 RBBP9 MTMR12 GJC3 INTS6 TBC1D30 RRS1 PLA2G1B PTMS FCHO2 STT3A DIS3L BACE1 HOOK1 DPEP1 POGZ UGT8 CS GADD45B SMDT1 GPN1 A1CF PELI2 PRRC2C IFRD1 TMEM181 NEO1 RPL36 HEG1 QSER1 MAGOH DBT GUCA1C RAMAC PTP4A1 TMEM69 NBAS COL5A1 ZDHHC13 S100A6 NOMO2 NR5A2 TBC1D23 PUS3 DUX4 ZNF562 RWDD4 TMEM47 PRDX6 IKZF5 PLEKHA3 PSME4 DIS3 ALCAM SRP68 ICA1 UBE2R2 SRPK1 DRAM2 PHF3 GDE1 RNF128 HEATR5B TFRC ALB DEFB1 USP10 MTHFD1 EBAG9 BARX1 RNF114 FAM91A1 H4C11 RYR2 TMEM65 GDAP2 SGPL1 LDLR DNAJC15 TMEM39A UTP4 HINT3 JADE1 SVIP RRM2B COL1A1 HSPA4L KPNA4 RWDD2B SRR PTGDS RDH10 YBX3 LRIG1 F8 STT3B BTG2 TUBGCP4 HNF4G PTF1A KLF6 CHRM3 MT1F RGPD8 KLF2 DYM ZNF704 ZNF280C DNAJC3 RPL34 DUSP16 UGT2B15 LACTB BIRC6 MANEA MALT1 REPS1 ELL2 CSE1L NLK HS6ST2 DDX47 ALDH1L2 PRR35 OR1K1 LONRF1 NIP7 MANSC1 SH3YL1 PMPCB ATXN7 CLPS PRPF4 FAM90A20 SCMH1 DCTN4 SDAD1 NKX6-2 ARRDC4 MED13L ALDH6A1 ADORA2B CXCL11 RPS5 HEATR1 DCP1A PAK2 VTA1 PRPS2 HSPA9 SLAIN2 ZNF33B BCLAF1 SLC9A7 ANXA9 EPB41L4B SCYL2 MAN1A2 LKAAEAR1 ALG2 MIOS MACO1 WDR36 PBLD CPEB4 KRT18 ATP2B1 SLC10A7 ORC5 ELAPOR1 CA12 SMIM26 CSTF1 ATF6 MPP7 TNPO1 KCNJ16 TEX2 ZDHHC20 GOLGA8B PARD3 PIK3CB TRHDE N4BP2 RASEF LCLAT1 LIFR MAP3K2 PIGK NIPBL BCOR SUPT7L SERPINB1 CXADR TAGLN GOLT1B TRIB1 WASL USP8 PPP2R5C FGL1 STYX LRRC26 EMSY NDRG3 AFF1 NPAT NIPA2 MPV17L MED14 SENP1 RAB11FIP1 PSMD5 NUFIP1 RGPD4 STK17B IDE LIPH TMPRSS2 MAP4K5 GPRIN3 PEG10 UBLCP1 USP7 ATG2B POLD3 SLC4A4 COL6A2 PPP6R3 LMBRD2 COX7C ARRB1 INSR SLC19A2 SHC3 PRKCI MRPL37 COX8A PRXL2A PMM2 EIF2S3 RNF141 GOLGA8A NAA16 PRSS2 IL22RA1 ZNF654 IGFBP4 UBA6 NADK2 TMEM184C PLAA MBTPS2 PYROXD1 MAPK1IP1L SLC7A1 GCNT4 GAREM1 MECOM GALNT3 PALM BNIP3 ATP11B ELOA PCDHB4 SIRT1 SLC39A5 NIFK RGPD5 TSG101 COG6 NUP54 TXNDC12 GNMT CEP20 ASB8 ITSN2 FAM117B NPY1R BKGD ATL2 NUDT19 RPS13 ABHD2 ESRP1 HADHA POLR1F SCAF4 LMTK2 KCMF1 DOCK7 NOP58 GATC UGT2A3 EIF3H STAU1 KMT2A VSTM2L ANKEF1 ERLN RSPRY1 DENND4C UBR3 PAIP2B TMEM179B COPG1 GNL3 REPS2 SPG11 FYTTD1 ZNF595 SELENOI ACBD3 KRR1 FAAH2 SORBS2 ADIPOR1 AGFG1 FARSB MYC SLC7A2 PDIA2 MOSPD1 CDC42SE2 TNFAIP1 SIDT2 MUC6 RBPJL LMAN1 LSG1 NRG4 RPL28 TMEM38B FZD3 CCDC25 PROX1 RGPD6 TDRD3 SPCS3 SPX IBTK FPR3 MUC15 XPR1 SYCN PIP5K1A MAGT1 HEXB SERINC3 ANKRD17 SLC30A7 ZNF710 PTGER4 TAPT1 PLBD1 FHIP1A SLC43A1 PHKB NUDT21 LPCAT3 TES EGFR MID2 UBL4B KAT6B TMEM123 GTF3A CYP51A1 KAT6A RAB7A SLC38A1 FOXN2 MCCC1 FAXDC2 SLC38A2 TSPAN13 RIOK3 MOB1A CREBBP TBC1D15 PROSER1 LRPPRC BLTP1 DTWD2 UBE2W HERC5 CTRL IRAG2 PTBP3 COL5A2 COL3A1 TM7SF3 KLF3 COL6A3 EZR DUSP4 MMP2 RETREG1 PM20D1 RBBP6 MTMR10 ERG28 NUP155 RBM18 SMCHD1 MRPL45 PER1 IMPDH2 ZDHHC9 RPF2 XPO7 AKR7A3 BCAT1 SIK2 ERRFI1 TLR3 GTF2H1 AGPS LMO3 PWP1 HMGCS1 CELA2A SLC35A3 MARF1 EMILIN1 TCTN3 CLCC1 PPP2R2D SLC25A33 GNPAT ANKRD13C UBE2B LRRC58 CAMK1D SYDE2 C5 SLCO4C1 UTP20 SRBD1 RABEP1 DSC2 SLC71A1 FAM13A SEC24A ZNF33A RLF ATOSA KIF5B SINHCAF ERP27 RSL1D1 TMEM254 SBDS CEL ANO6 DDX10 ZNF770 SELENOK GAS2 SNX13 DSG2 ANPEP SLC71A2 PKP2 PDP2 MTF1 UBQLN1 SMAD4 PIGN RTRAF TC2N HES5 HUNK MT1G LRBA PRLR CHMP2B NOMO1 EGLN1 MAP3K5 ARHGEF28 TPMT CACHD1 RCL1 STXBP6 RICTOR MYO10 ATG4A CHM SGK1 PATL1 ZDHHC2 COBLL1 DTNA RABL3 TM4SF4 SLAIN1 ONECUT3 AFTPH AASS TNPO3 URI1 H1-2 NCOA1 RGS2 EIF4B STRADB MT1B CCDC6 CADPS2 ZBTB41 CTRB1 NTN4 HHIP

Column: HSR2-7-e2079-s004.xlsx-Venn-T2D_AND_CP
Genes (279): PPP2CA LARP4 SPTLC1 ODC1 ZC3H7A METAP1 SEC23B MRPL39 VLDLR SLC30A1 SEC22B PGM3 EEF2 DPP8 NAMPT SCAMP1 TMEM33 GFPT1 AIMP1 TGM2 MRPS10 ABCE1 SLC39A6 KYAT3 ACSL1 ENSA NCOA4 CREG1 USP25 WASHC5 ENTPD3 SSR3 LAPTM4A CNOT7 ATMIN ERGIC2 RNF13 CEP192 FEM1C ISOC1 KIF1B GNAI3 RAB21 ARGLU1 TMEM50A RHOT1 EIF2S1 TMEM106B KPNA3 ALG9 SH3BGRL AASDHPPT MTHFD2 LIN7C SERINC1 PPP4R1 DLD PPIA SKIC3 IAPP EPB41L5 UAP1 RABGGTB ODR4 EIF3E MFN1 SHOC2 NOAZFP TTC17 SRSF8 ABAT SELENOT COX7A2L RAD17 ARCN1 ATP5F1B TMEM131 DHX40 MAPK9 UFM1 CTBS DERL2 NDUFB5 IFNGR1 DNAJC10 MYO5C MTCH2 PRPF8 CD46 CCNI DMXL1 NECAP1 TM9SF2 PSENEN NAE1 MAPK6 ELP4 PSMD10 ATP8B1 CHD1 RAB1A ACAT1 ECI2 OSBP AMD1 SMAP1 XPOT LETMD1 SEC63 FNTA RANBP2 MRPS30 OXA1L WSB2 HSP90AB1 TMEM135 RRAGD CDK8 RDX SLC33A1 DHX29 TMED2 UBA2 TOB1 USP9X CAT SRP54 TRAM1 GALNT12 RRN3 LARP1 BZW2 ATP5F1C BTBD1 PIGH HIPK2 UBL3 AP5M1 TOM1L1 GREM1 TSPYL4 GDI2 SLC30A9 CAPN7 YES1 TASOR2 CRYZ ERO1A UBE2G1 LMBRD1 LGR4 LRRC8B BPNT2 TAF2 SLC20A1 SEC24B BCAS2 COQ10B SNX2 HSD17B12 AUH STAM SLC39A14 ABHD10 HIPK1 RAB5A SERP1 NUP153 HNRNPA0 RINT1 IARS2 RPL8 NSA2 SRP72 RAF1 TBCC WIPI1 CCNG1 ADIPOR2 COPS2 PRPS1 MED13 USO1 DDX21 ACP1 APEX1 PTDSS1 ATP5MG SCFD1 FNDC3A CCNT1 EIF2AK3 UFL1 RSL24D1 SUCLG2 LAMP2 TOMM20 SUCLG1 ME2 PDHX DCTN6 TMEM59 UFSP2 IPO5 COX5A USP16 SLC25A3 CCDC47 LTN1 P4HB PTPN3 AKAP13 RPF1 APOO JMJD1C HADHB C5orf22 OSBPL9 SEH1L ETFDH EIF3A PAPOLA SSR1 MAN2A1 ITFG1 PRDX3 SLC7A11 ESD RNF38 OXSR1 TARS1 DAD1 VPS54 HSD17B11 NOL11 TMEM230 PEX7 PDCD6IP CPNE3 SLC25A6 ARFGAP3 DHX15 RTN3 PSMA3 IDH3A POLR2K MRPS27 RHOBTB3 TFB2M FBXO3 TUBG1 GOT1 PSMD12 MIA3 CREB3L1 SYBU MTX2 HLTF COPB2 CCT4 GSPT1 RAD23B AGA COPS3 TMX1 AZIN1 SLC35A5 PLP2 SEC62 HAT1 UQCRC2 GGCT GSTM3 NHLRC2 UBE4A SLC38A3 SRI SDC2 SEC61A1

Column: HSR2-7-e2079-s006.xlsx-string_interactions-node1
Genes (188): UFM1 EEF2 GOT1 PTPN3 COPS3 MFN1 RHOBTB3 RPL8 IPO5 SRP54 LAPTM4A SCAMP1 COPS2 ATP8B1 MAPK9 MIA3 ECI2 CHD1 FBXO3 SEH1L PGM3 ARFGAP3 COX7A2L LTN1 SEC23B CDK8 PSMD10 SLC25A3 IARS2 COQ10B AZIN1 AIMP1 PEX7 HAT1 SLC30A9 CCDC47 RHOT1 APOO RINT1 DNAJC10 CTBS DHX15 MTHFD2 ATP5F1C AP5M1 MRPS27 KPNA3 POLR2K ERO1A P4HB CEP192 RRN3 RRAGD PTDSS1 LIN7C MRPS30 NECAP1 PRPS1 OXA1L UBA2 CCNT1 KIF1B SLC25A6 HSD17B11 SEC62 RSL24D1 RDX ODC1 LRRC8B LAMP2 RAB5A HSP90AB1 EIF2S1 RAF1 GNAI3 OSBP PDCD6IP EIF3A SLC33A1 TMED2 ACP1 MTX2 ETFDH GFPT1 HNRNPA0 TAF2 COPB2 SUCLG1 ATP5F1B PRPF8 DLD PSMA3 SEC24B UBE2G1 ACAT1 DHX40 OSBPL9 RAB1A FNDC3A RAB21 GDI2 ALG9 ERGIC2 CREB3L1 EIF3E ATP5MG EPB41L5 RTN3 ARCN1 ENSA CCNG1 MRPL39 NOL11 TM9SF2 NCOA4 OXSR1 LMBRD1 FEM1C SEC22B UBL3 C5orf22 METAP1 ME2 SNX2 TFB2M PPP2CA CNOT7 GGCT MTCH2 RPF1 NSA2 SCFD1 ABAT DERL2 PPIA AKAP13 SSR1 DAD1 SARS1 NUP153 BCAS2 FNTA IDH3A ODR4 RANBP2 UFL1 DHX29 MAPK6 SSR3 DDX21 NDUFB5 LARP1 AGA NAMPT BTBD1 LGR4 TOMM20 EIF2AK3 HADHB SERP1 NAE1 SLC30A1 GSPT1 HSD17B12 SPTLC1 RAD23B RNF38 PSMD12 AUH MAN2A1 SEC61A1 MRPS10 GALNT12 DCTN6 APEX1 COX5A AASDHPPT ABCE1 ADIPOR2 SRP72 HLTF KYAT3 ACSL1 CAT PRDX3 SEC63 CCT4 PDHX

Column: HSR2-7-e2079-s006.xlsx-string_interactions-node2
Genes (192): SSR3 YES1 DCTN6 HIPK2 EEF2 TMEM59 SEC62 SNX2 MRPS27 RAB21 ERGIC2 SCFD1 BPNT2 COPS3 UFL1 NOAZFP NOL11 UAP1 LIN7C RRAGD RRN3 DHX29 TMEM33 SLC39A6 RANBP2 PSMD12 ECI2 GNAI3 MAPK9 TMX1 TM9SF2 ENSA PRDX3 USP9X FBXO3 PIGH IPO5 MRPL39 MTCH2 NSA2 SEC61A1 EIF2AK3 PDCD6IP MTX2 COPS2 ACSL1 HSP90AB1 UFM1 PTDSS1 PGM3 HSD17B12 TMED2 RSL24D1 SPTLC1 WSB2 ATP5F1C SRP72 USP25 ODC1 SLC30A9 SEC63 POLR2K EIF3E MFN1 TRAM1 GGCT EIF3A ZC3H7A XPOT RPF1 HADHB APEX1 KIF1B CCT4 METAP1 KPNA3 RAF1 UBA2 NAMPT OXA1L NHLRC2 PAPOLA PPIA SLC25A6 PPP2CA MRPS10 UQCRC2 DHX40 PDHX ETFDH GREM1 VPS54 SHOC2 SCAMP1 SEH1L PSMA3 COX5A CCDC47 PPP4R1 KYAT3 SDC2 PRPF8 JMJD1C STAM WASHC5 MED13 SEC23B ERO1A NDUFB5 SERP1 COPB2 UFSP2 TAF2 P4HB SRSF8 SEC22B ATP5MG NUP153 SYBU LARP4 OSBPL9 ELP4 RAB5A LTN1 SLC7A11 TMEM135 SUCLG2 DLD ITFG1 LARP1 CCNI RNF13 TOB1 SRP54 NAE1 RINT1 AUH HNRNPA0 IDH3A PRPS1 UBE4A RDX LRRC8B SRI PEX7 SLC35A5 ISOC1 RAD23B DAD1 WIPI1 PSMD10 RAD17 CDK8 CTBS SSR1 TFB2M RAB1A ESD RPL8 IARS2 UBE2G1 ARFGAP3 VLDLR SLC25A3 SUCLG1 EIF2S1 GOT1 SLC39A14 TOMM20 DDX21 RHOT1 TMEM131 ME2 MAN2A1 SARS1 LAMP2 ATP5F1B USO1 RABGGTB CAT SKIC3 HAT1 TARS1 DHX15 COX7A2L MRPS30 GSPT1 MTHFD2 TMEM50A DNAJC10 SEC24B TUBG1

Column: HSR2-7-e2079-s006.xlsx-PPI-node1
Genes (162): ABAT MRPS10 GOT1 SLC30A1 LAPTM4A SPTLC1 ATP5F1B DLD POLR2K LAMP2 RAB5A UFSP2 KPNA3 EPB41L5 JMJD1C RAB21 COPB2 DHX29 CCT4 RSL24D1 IPO5 SERP1 ACAT1 ECI2 LIN7C DHX40 ARFGAP3 SEC61A1 OXA1L RRAGD PSMD10 RAD23B AP5M1 ACP1 USO1 XPOT GDI2 HNRNPA0 APOO TMEM131 SARS1 NHLRC2 SLC25A3 RDX MTX2 TUBG1 HSD17B12 HAT1 CAT TRAM1 PPP2CA NAE1 ENSA CCDC47 TOMM20 PTPN3 SCAMP1 SLC39A14 ABCE1 EIF2S1 KIF1B PSMA3 AGA SNX2 ERGIC2 P4HB SSR3 EEF2 ME2 ODR4 NOL11 BPNT2 CCNI EIF2AK3 GNAI3 SLC39A6 TFB2M GFPT1 SLC30A9 RRN3 VPS54 RNF13 IARS2 COPS2 BCAS2 PPP4R1 ISOC1 PSMD12 UQCRC2 EIF3A FEM1C RAB1A PEX7 CCNG1 COX5A ODC1 GGCT UFL1 RNF38 AIMP1 PAPOLA OXSR1 TMEM33 RHOT1 DCTN6 SRP54 CNOT7 DHX15 OSBP TMEM59 HSP90AB1 DERL2 UBA2 USP9X RABGGTB ARCN1 APEX1 WASHC5 SLC25A6 HLTF AUH EIF3E AASDHPPT CCNT1 SLC35A5 KYAT3 TMED2 SDC2 DAD1 FBXO3 SEC23B MRPS30 IDH3A SEC24B STAM SHOC2 SEH1L MRPL39 RPL8 AZIN1 MIA3 PIGH RANBP2 PGM3 RAF1 SEC63 LTN1 FNTA SCFD1 SSR1 PPIA PRDX3 UFM1 UAP1 OSBPL9 PDHX COPS3 MTCH2 LARP1 ATP5F1C RPF1 DDX21
